Paper: PMC10769271
Gene lists read by software from the paper's tables and supplementary files (Rummagene). Names were converted to human gene symbols, whatever the organism studied; row order is not kept.

Column: media-3.xlsx-enrich-B-escortUP-origDOWN-Genes
Genes (9): CLK1, GADD45G, ID3, LARS2, MAT2A, NFKBIA, SRSF5, WSB1, ZFP36L1
